Paper: PMC4697753
Gene lists read by software from the paper's tables and supplementary files (Rummagene). Names were converted to human gene symbols, whatever the organism studied; row order is not kept.

Column: v1.xml-Table_2-Gene
Genes (11): CHRNA2, CHRNA9, CHRNA6, CHRNA10, CHRNB3, CHRNA5, CHRNB2, CHRNB4, CHRNA3, CHRNA7, CHRNA4

Column: v1.xml-Table_3-Gene
Genes (10): CHRNA2, CHRNA5, CHRNA4, CHRNB4, CHRNA7, CHRNB2, CHRNA9, CHRNA6, CHRNB3, CHRNA10
